Paper: PMC4768942
Source: Rummagene, which extracts columns of genes from supplementary tables. Genes are given as human symbols even where the study used another organism, and not in the table's order.

Column: ebo-suppl.2-2015-027.nxml--LOCUS
Caption: Sanchez-Mazas,50 the variance of components among continents is significantly reduced (t-test: P-value = 0.036, **Table 2**)  Hierarchical analysis of genetic variance showing the variance components (%) taken from the study by Sanchez-Mazas.50HLA-AHLA-CHLA-BHLA-DRB1HLA-DQA1HLA-DQB1HLA-DPB1aDNA markersaSTRa
Genes (8): HLA-DPB1, HLA-DRB1, HLA-DQA1, HLA-A, HLA-C, HLA-DQB1, STATH, HLA-B
